Gene lists read by software from the paper's tables and supplementary files (Rummagene). Names were converted to human gene symbols, whatever the organism studied; row order is not kept.

Genes (5): RORA, SLC16A12, IGF2, MYOD1, PRDM5
Column: CAM4-6-1730-s001.docx-0-Assay_name
Caption: using PyroMark Q24 software (QIAGEN). The primers used for pyrosequencing are listed in Table **S1**  Table S1. Primer sequences used for pyrosequencing. Figure S1. Methylation status of five gene promoters (MYOD1, SLC16A12, IGF2, RORA and PRDM5) among restored type and healthy gastric mucosa without history of H. pylori infection. Statistical analysis was performed using Student's t‐test. Figure S2. Correlation of methylation status of five gene promoters (MYOD1, SLC16A12, IGF2, RORA and PRDM5) among restored and atrophic types in matched samples in patients who had both restored and atrophic types in the individual stomach. Statistical analysis was performed using Spearman correlation analysis  Click here for additional data file

Paper: PMC5504328
